Gene lists read by software from the paper's tables and supplementary files (Rummagene). Names were converted to human gene symbols, whatever the organism studied; row order is not kept.

Genes (24): GLUD1, CDH16, ABCC3, ABCC1, ALCAM, PAX2, CITED1, SLC26A6, NPHS1, ABCC4, CD2AP, ATP11A, PAX8, SOX9, KLF4, SIX2, POU5F1, CD24, WT1, CALD1, PPARA, CD44, NOTCH2, PODXL
Column: mmc1.pdf-2-Gene; mmc2.pdf-19-Gene

Genes (10): SLC12A3, AQP3, ATP1A1, UMOD, LRP2, CALB1, CDH1, AQP2, PROM2, PCBD1
Column: mmc1.pdf-3-CLCN5; mmc2.pdf-20-CLCN5

Paper: PMC11629258
